Paper: PMC4209817
Gene lists read by software from the paper's tables and supplementary files (Rummagene). Names were converted to human gene symbols, whatever the organism studied; row order is not kept.

Column: Table1.DOCX-0-Gene_ID
Caption: BMD studies for validation, more details were shown in supplementary data. The result (Table **S1**)  Click here for additional data file
Genes (24): ADGRF5, ALDH8A1, APOBEC2, ETV7, GLO1, H2BC3, HCRTR2, HDAC2, HLA-DMB, HLA-DPB1, HTR1E, IL20RA, JARID2, MMUT, MTO1, OR10C1, OR12D3, PGK2, PHACTR1, RNF146, SEC63, SOD2, TCP11, TREML2
